Paper: PMC11180202
Gene lists read by software from the paper's tables and supplementary files (Rummagene). Names were converted to human gene symbols, whatever the organism studied; row order is not kept.

Column: 41598_2024_64317_MOESM1_ESM.pdf-7-Genes
Genes (13): SDF2 ENPP2 MTMR10 KCNH3 DHRS1 AP1AR OARD1 BCDIN3D WIPF3 MYO16 MT2A JCHAIN SLC39A12

Column: 41598_2024_64317_MOESM1_ESM.pdf-8-Genes
Genes (20): KCTD7 SLC60A1 MPC1 CD5L SLC20A1 CSDC2 MRPL47 ISCA1 TMX1 LSM7 MICOS10 COX8A GATAD2B DPP8 NDUFS5 POMT1 ATP5F1E TBL1XR1 MMP17 PNPLA8

Column: 41598_2024_64317_MOESM1_ESM.pdf-9-Genes
Genes (23): PPIA CD81 AGPS ILKAP AGPAT1 TIPE3 RHOC ATL2 ABHD17B CTPS1 ISLR2 EBP MPDU1 SNRPF ATPAF2 CCDC97 UCK2 FDPS PPP2CA ARL8B ARMC9 GNPNAT1 HINT3

Column: 41598_2024_64317_MOESM1_ESM.pdf-10-Genes
Genes (24): HDHD5 DYNC1I2 NIPSNAP1 LYPLA1 NDUFB9 RPL11 RBBP9 CST3 RACK1 HEXA VPS41 RIDA USP5 GMPPB MESD RPL7L1 TNR STX6 DNAJC19 EIF2A SUMO2 G6PC3 MIF4GD RPL15

Column: 41598_2024_64317_MOESM1_ESM.pdf-11-Genes
Genes (22): LRCH2 RPS23 AGPAT5 RPL27A MMUT SCCPDH FAM120B RPL18 UBE2I DPP3 COX5A GOT2 HNRNPL SLC25A3 SSR1 GMPPA GFUS GNPDA1 EGLN1 RRP12 NDUFA11 KLHL26

Column: 41598_2024_64317_MOESM1_ESM.pdf-12-Genes
Genes (26): ACTR1B OLA1 U2AF2 CRAT SFXN4 FASTKD4 NDUFV1 HSD17B10 RPL7A EFL1 PTGES3 RPL24 SSRP1 ATXN10 SLC25A11 AKT3 RPS2 MIGA1 PCYOX1L LANCL1 RPS12 DLAT LONP2 SAR1A STK38L ALDH1L2

Column: 41598_2024_64317_MOESM1_ESM.pdf-13-Genes
Genes (26): UBXN6 DOCK9 DNAJC11 ARHGAP5 FMR1 PDK3 COMMD2 FARSB NSFL1C SPTBN4 ADD3 USP10 TRIP12 HSPA8 EDC4 BCS1L PSMD1 DNAJA3 PCBP2 USP7 SNRNP70 PIK3R1 FHIP2A AMER2 RMDN3 RAB14

Column: 41598_2024_64317_MOESM1_ESM.pdf-14-Genes
Genes (20): HDAC6 KIFAP3 FADD TUBB4B DNAJB4 NLN PDP1 LRRFIP2 MCRIP1 CCDC93 VPS13D CAVIN1 CLIP1 BORCS5 RABEP1 SNX30 CEP170 GUCY1B1 SRSF2 HERC1

Column: 41598_2024_64317_MOESM1_ESM.pdf-15-Genes
Genes (18): TAP1 DPYD GUCY1A1 CLPP AKAP9 MRPL48 CAMK1D RBP1 THBD PTBP3 F8A1 LAMTOR5 SMARCE1 CCDC177 SLMAP PTP4A1 LSM4 NSMAF

Column: 41598_2024_64317_MOESM1_ESM.pdf-16-Genes
Genes (18): PACSIN3 CCDC149 PRELP BCL11A STN1 SMPD4 CREB1 MINDY2 CELSR2 ETNK1 PSMD9 CCDC124 MRPL22 AZI2 FAM171A2 SPRED1 KBTBD6 SLC39A6

Column: 41598_2024_64317_MOESM1_ESM.pdf-17-Genes
Genes (25): RPIA GLRX3 FNTB RALB SSR1 SRRM1 LMBRD2 RPS18 PDHA1 TCF25 COLEC12 LZTFL1 HTR1F TSC22D1 SLC20A1 IGHMBP2 SNRPF SPATS2L GNB4 CALU ALDH1A1 TBC1D10B TSPAN13 SDCBP POLR2G

Column: 41598_2024_64317_MOESM1_ESM.pdf-18-Genes
Genes (24): PAK2 ADH5 FCHO2 VPS28 SANBR PREP CNOT4 NAMPT CTSF ORMDL1 IGSF11 RBBP4 GRIK2 USP9X SRI KBTBD3 SYT12 GMFB BZW1 CD9 NIT2 CNTN1 TWF2 LY6E

Column: 41598_2024_64317_MOESM1_ESM.pdf-19-Genes
Genes (25): COPG1 MSH6 AKT3 COX7C STIP1 PPAT RPL34 DYNC1LI1 BCDIN3D RPS11 TM9SF3 ALDH2 ARPC5 BCAT1 OXR1 MAPRE3 FKBP5 ATP5F1E SLC6A9 MOB2 DBNL SCCPDH MAP1LC3B NDUFB9 UBE2N

Column: 41598_2024_64317_MOESM1_ESM.pdf-20-Genes
Genes (24): ISCA1 CMC1 FTO COX6C SGTA PSMD14 SLC2A3 TIAL1 BOLA1 RNF126 LSS CADM2 PNPLA8 CHMP2A ILKAP RBBP9 MICOS10 DYNC1I2 CLTB RPL13A PEAK1 PALM2AKAP2 RPS19 SNX3

Column: 41598_2024_64317_MOESM1_ESM.pdf-21-Genes
Genes (27): RPS2 EMC2 UBE2V2 NDUFC2 HSD17B10 HK2 CRAT NDUFA11 ARGLU1 ATP4A JAM3 ATL2 HADHA CPT1A SHROOM2 VTA1 RPLP0 CRHBP DHCR7 SENP8 RACK1 ARF4 PHKG2 CSMD2 ACSL4 TSPAN7 NEFM

Column: 41598_2024_64317_MOESM1_ESM.pdf-22-Genes
Genes (25): RPL11 PGM1 CTSD VPS41 EIF4G3 PGK1 RPL7L1 SMPD3 SEPTIN8 GNPDA1 SEPTIN9 COX5A SOD1 SLC4A7 HSD17B12 UNC119 DESI1 ZC3H7B RIDA SMAP1 UMPS CRYL1 NAA15 ALDH1B1 HM13

Column: 41598_2024_64317_MOESM1_ESM.pdf-23-Genes
Genes (24): ELFN1 CWC22 PRDX1 GALNT16 POLR2G OLA1 NCKAP1L ABCF1 SYN3 KCTD12 RPL27A TMX1 FUT9 GLO1 VPS36 APAF1 TRAPPC12 HDAC2 THBD SLC39A6 TSC22D1 MAP2 SLC39A12 ANXA11

Column: 41598_2024_64317_MOESM1_ESM.pdf-24-Genes
Genes (25): NFKB1 GTF2H1 ELMOD1 ABHD11 F8A1 GRID1 FHL2 SPG7 HNRNPLL CSTF1 TRAPPC2 SLC6A7 PLXNB1 WDR54 TCOF1 BIRC6 SYNPR AZI2 FARSB GUCY1A1 PODN CDIPT HTR1F GOSR1 SNX30

Column: 41598_2024_64317_MOESM1_ESM.pdf-25-Genes
Genes (24): TBPL1 TTC5 WNK3 GPSM1 SEL1L VPS13D TOMM40L PLEKHA5 PATL1 BEGAIN LRRC73 MYH10 MSRB2 ADGRL1 ISCU JAKMIP3 AAMDC SRP72 SCO1 STAT3 PPM1A GEMIN5 AHCY FMR1

Column: 41598_2024_64317_MOESM1_ESM.pdf-26-Genes
Genes (26): GNPDA2 EFR3B PIK3R1 DAB2IP SNRPD1 GOLGA3 PTPRD GABRB3 TXNRD2 CD300A HMGN1 STXBP5L LMNA RABEP1 PFDN5 DGKH RING1 PNPO POR ETNK1 PITHD1 SDC4 AFG2A PCBD1 KLHL25 TTC9

Column: 41598_2024_64317_MOESM1_ESM.pdf-27-Genes
Genes (25): CAMK1D ADD3 SPATS2L SPAG9 NSFL1C SUN1 GFRA1 LAMTOR5 FAM171A1 EWSR1 PCDHGA4 RP2 DNAJA3 SPTBN4 TENM2 AMER2 MAN2B1 PLPPR3 NPTXR UNC5C MPI EPG5 YKT6 BORCS5 FAM131B

Column: 41598_2024_64317_MOESM1_ESM.pdf-28-Genes
Genes (25): RAF1 AHNAK PDK3 PRKAR2A LIN7B CREB1 PEAK1 CNOT4 RALBP1 LSM4 NPDC1 KRT5 DDC APC2 NUDT7 SMIM13 CCDC177 DBT CFD RNF126 AKAP5 TMEM201 COPZ1 SMPD4 PSMD3

Column: 41598_2024_64317_MOESM1_ESM.pdf-29-Genes
Genes (21): MYLK PDK2 ZC3H7B DNAJB4 NUDT21 FTO SPRED1 XRCC6 OXSM SENP8 ABLIM2 ADCY6 DIAPH1 DPYD RBP1 EIF3G PEX5L MINDY2 STMN3 ALDH1B1 PRRT3

Column: 41598_2024_64317_MOESM1_ESM.pdf-30-Genes
Genes (24): PKM GMPPB HYI NF1 MT-ND1 METAP1 CAND2 SNTB1 GRHPR ARPC1A NT5C3B GGACT ALDH1A1 HINT3 SRSF3 RAB3IP NUDT2 EPHB4 S1PR1 MRPL47 POR RARS2 USP7 CCAR1

Column: 41598_2024_64317_MOESM1_ESM.pdf-31-Genes
Genes (25): STBD1 GFRA1 HP DOCK4 CBX5 FAM120B LAS1L PTGR1 KSR1 AGPAT5 DNAJC19 DDX17 SPHK2 PCDHGA4 ATXN10 EEF1E1 DOCK2 GOLIM4 AGPS ZFR FBL CTPS1 FAM151B UBE2F VANGL2

Column: 41598_2024_64317_MOESM1_ESM.pdf-32-Genes
Genes (17): HEXA TSLIG3A ASCC2 CSTF1 TNR GOSR1 COX20 SPCS2 FBXO21 RPL35 HEBP2 RICTOR SEZ6 KANK1 ELMOD1 VKORC1L1 GGH

Column: 41598_2024_64317_MOESM1_ESM.pdf-33-Gene_ID
Genes (14): AGPAT5 ATP5F1E G6PC3 DLAT GMPPB GNPNAT1 GMPPA CTPS1 GNPDA1 EBP HEXA FDPS AGPS AGPAT1

Column: 41598_2024_64317_MOESM1_ESM.pdf-34-Gene_ID
Genes (17): NDUFV1 HSD17B10 NDUFA11 RPL27A GNPDA1 MMUT HEXA GMPPB RPL15 UCK2 RPL24 RPL11 GOT2 PTGES3 NDUFS5 NDUFB9 POMT1

Column: 41598_2024_64317_MOESM1_ESM.pdf-35-Gene_ID
Genes (9): ATP5F1E NDUFB9 RPS12 HSD17B10 RPS23 NDUFV1 NDUFA11 NDUFS5 RPS2

Column: 41598_2024_64317_MOESM1_ESM.pdf-36-Gene_ID
Genes (8): NDUFA11 HSPA8 SNRPF NDUFV1 LSM7 NDUFS5 NDUFB9 AKT3

Column: 41598_2024_64317_MOESM1_ESM.pdf-37-Gene_ID
Genes (14): NDUFS5 GMPPB U2AF2 FADD GMPPA HDAC6 CREB1 ATP5F1E DNAJA3 USP7 NDUFA11 NDUFB9 PIK3R1 NDUFV1

Column: 41598_2024_64317_MOESM1_ESM.pdf-38-Gene_ID
Genes (11): SRSF2 CREB1 GUCY1A1 TAP1 LSM4 GUCY1B1 SNRNP70 PSMD1 FADD USP7 PIK3R1

Column: 41598_2024_64317_MOESM1_ESM.pdf-39-Gene_ID
Genes (10): GUCY1B1 TAP1 GUCY1A1 LAMTOR5 CREB1 TUBB4B PIK3R1 SRSF2 FADD USP7

Column: 41598_2024_64317_MOESM1_ESM.pdf-40-Gene_ID
Genes (11): GPSM1 PIK3R1 GTF2H1 HDAC2 NFKB1 GUCY1A1 GUCY1B1 DNAJA3 DDC TBPL1 STAT3

Column: 41598_2024_64317_MOESM1_ESM.pdf-41-Gene_ID
Genes (6): HDAC2 PIK3R1 NFKB1 THBD SDC4 STAT3

Column: 41598_2024_64317_MOESM1_ESM.pdf-42-Gene_ID
Genes (17): RPS19 RPS11 STAT3 DAB2IP RPS18 LAMTOR5 LMNA RPL11 NFKB1 RPL35A RPL13A RPL27A PIK3R1 ADH5 RPS2 RPL34 RPLP0

Column: 41598_2024_64317_MOESM1_ESM.pdf-43-Gene_ID
Genes (11): BCAT1 HK2 HADHA PDHA1 PGK1 ACSL4 ALDH1B1 PGM1 CPT1A ADH5 ALDH2

Column: 41598_2024_64317_MOESM1_ESM.pdf-44-Gene_ID
Genes (14): SOD1 ATP5F1E ALDH1B1 HSD17B10 COX7C CLTB NDUFA11 COX6C APAF1 NDUFC2 ADH5 ALDH2 ACSL4 NDUFB9

Column: 41598_2024_64317_MOESM1_ESM.pdf-45-Gene_ID
Genes (16): COX7C FUT9 NDUFA11 HADHA NAMPT NDUFB9 NDUFC2 DHCR7 HSD17B12 GNPDA1 BCAT1 LSS COX6C HK2 CRYL1 HSD17B10

Column: 41598_2024_64317_MOESM1_ESM.pdf-46-Gene_ID
Genes (15): COX7C PDHA1 HSD17B10 PGK1 SMPD3 COX6C APAF1 NDUFB9 PGM1 NDUFC2 NDUFA11 UMPS ATP5F1E ATP4A PPAT

Column: 41598_2024_64317_MOESM1_ESM.pdf-47-Gene_ID
Genes (11): COX7C COX6C ALDH1B1 NDUFB9 ALDH2 APAF1 ATP5F1E NDUFC2 GLO1 NDUFA11 PDHA1

Column: 41598_2024_64317_MOESM1_ESM.pdf-48-Gene_ID
Genes (10): PKM NT5C3B AGPAT5 GRHPR AGPS HYI NUDT2 GMPPB CTPS1 HEXA

Column: 41598_2024_64317_MOESM1_ESM.pdf-49-Gene_ID
Genes (13): SPHK2 HEXA DIAPH1 ADCY6 DOCK2 MYLK APC2 PKM NT5C3B ALDH1B1 ARPC1A NUDT2 DPYD

Column: 41598_2024_64317_MOESM1_ESM.pdf-50-Gene_ID
Genes (6): CNOT4 LSM4 ADCY6 CREB1 MYLK APC2
